Paper: PMC6581056 (part 2 of 2)
Source: Rummagene, which extracts columns of genes from supplementary tables. Genes are given as human symbols even where the study used another organism, and not in the table's order.

Column: supp_gr.233288.117_Supplemental_Table_S4_JD.xlsx-Activated_genes_expression_MT-Unnamed_1
Caption: Supplemental Material
Genes (2283): PPP2R2A CNOT11 NUP107 SH3BP4 CNNM4 FYRD1 RAF1 SBF2 LMO4 PAFAH1B2 TMEM116 MYO10 USF3 RBBP4 SFT2D2 PRPF40B PIP4K2B DYNC1I2 SLC35E2B TPBG EYA3 PRELID3B FOXK1 TRA2B NFKB2 DMAP1 CLIP3 PPP1R9B LARS2 BBX MEDAG DPM1 GRB10 SF3A3 COA6 ZNF784 NCDN FRMD8 STK4 NIN CCT6A CTTNBP2NL ME1 MAP2K3 LYSMD3 HEXA ZBTB35 ATAD3A ASB1 DHX36 PLEKHG4 ADPRHL1 ASCC2 ADAMTS6 PRPF18 FNDC3B FAM114A1 PURA DLG3 SIRPA NOL8 HS3ST3A1 SIK2 CSNK1G3 COX5B SMU1 CEP170B LIPA MAP7D1 PARP4 TIAM2 AFF1 PCNX3 MB21D2 ITCH TBX18 RAB3GAP1 PRKAB2 TRAPPC11 EIF4E EPS8 OTUD3 HSCB ZNF575 EML2 COL6A3 RIMKLB TMOD2 ZEB2 FBL RAC3 CAMKK1 EDNRB SVEP1 SLC9A6 TRIB3 VOPP1 POM121 ADI1 MRPS6 ZC3H3 HM13 AKR1B1 TNRC6B SLC4A7 THRAP3 ZNF106 SLC7A11 ECI2 PSMD14 LMF1 EIF4B IPO7 TBC1D14 NBN FGF2 SIPA1L2 CCAR1 ZEB1 DCAF5 ZDHHC16 RBBP8 KIF23 KLC4 GFPT1 ZBTB26 METTL25 NLK ECHDC1 GGT5 MLLT1 LRRC59 MACF1 FAM177A1 SLX4IP CEP295 RSPRY1 ZNF491 SRGAP2 ZNF546 ZBTB7B DDX18 ATXN7 RPS6KA2 CRLF3 NHSL1 CASP4 ZNF516 MAFF MAP3K20 U2SURP CREBBP SMG5 TCF7 URGCP-MRPS24 IPO5 BECN1 NOL6 TNS3 PRCC GYPC DHFR2 MED1 FBXW11 SIK3 NAA60 PSMG2 RNH1 FRMD4A KIAA0232 PLOD2 CNIH1 PIR DTWD1 EMP1 MECP2 CDS2 LPIN1 NCOR2 UBE2K FAF2 GAS6 PIF1 ORMDL3 CARD9 DRP2 RUNX1 TNFRSF14 KDM3A MIA3 MIER2 ENY2 NELFCD RALA TENT4B CDC34 C1orf50 MRPL44 C8orf58 ITGA11 MAU2 NFATC3 THADA ARMCX3 FBXO42 LYVE1 JAM3 SS18L1 SPON2 GNB4 PLXNA1 TALDO1 SNRNP35 PDGFC SHOC1 DGCR6 FAM171A1 BCL7C TMEM184B SLC66A1 KIAA1191 ASPSCR1 UHMK1 RABEPK L3HYPDH GBE1 PEX19 BRD3 USP35 ST3GAL3 KCTD13 GSDMD TRIM11 PLAUR ARHGEF7 CXCL6 TCF7L2 API5 ARHGAP17 SPG7 MXI1 TUBB3 SPATS2L MFN2 NOM1 STX6 ZFC3H1 EVC TRIM2 TPD52L2 FIBP HMBS RBM42 MEGF10 SEC24D DNASE1 SUSD6 STX17 U2AF2 RIBC1 YLPM1 HDAC8 PHKG1 TMEM181 RBM41 NLN DERA METTL16 SETDB1 POLR2C MGAT1 STIM2 ENPP1 RAI1 PPP1R12B SMG6 NUDC PI4KB DNASE1L1 OAF SLC25A17 RAPGEF1 PAQR8 CEP89 INSIG1 FBXL7 GGCX ANLN ZNF672 CCHCR1 SRPX2 SLC23A1 ATP13A3 LPIN2 ARL8A HIBCH MRPL32 PLPP7 TTLL5 FUT8 SLC35D1 COL12A1 HIPK3 BCAS3 ZBTB24 ZFYVE1 PSMB2 NSD1 PSMF1 ADAMTS5 RPS6KA4 CTIF FGD4 POLR1A BCL2L13 TAOK2 GASK1B STK25 ELL2 KARS1 TTI2 KHDRBS1 CCNH WRN ASAP1 TBCK ABI3BP ZNF143 RNF145 MAP2K7 CCDC50 KLHL15 STIM1 CCS USP11 RBL2 IQGAP1 ACAD10 WWC2 NT5C2 TNK2 TMEM63A MED17 SLC38A9 NDUFA6 XRCC6 YPEL2 POLDIP3 SS18 ZNFX1 NDUFAF5 KCMF1 ZDHHC7 COLGALT2 GTF2F1 DTNA MYO9B NACA CHD9 FAM156B FBXO38 AFG3L2 NPAS1 OXSR1 OSBPL3 DLC1 GGT7 FAM50A CBX5 KLF4 AKAP8L HIF1AN CROT GFPT2 CDC42BPB RIF1 MAD1L1 PLEKHH3 CLTCL1 DISP1 MROH1 ZNF273 TYRO3 ROGDI TMEM248 FAM120AOS WIPF1 ZFAND3 KLHDC3 KLF7 SERP1 RANGAP1 EML1 GTPBP2 MTCL2 CLIC4 CXCR5 DHX30 WDFY2 PARK7 PBLD PPIA UQCRC1 IDI1 MFSD6 PNPLA7 RAD21 UBE2J2 YWHAE KTN1 SLC43A1 PDXDC1 PSMB5 PLXNB2 MFSD1 DNAL1 OSBPL6 LTBP2 PALMD FSD2 EIF3M LRP1 MAPK1IP1L TTC7A APCDD1L ZNRF3 ZNF766 CBX6 TRIP10 PRRC2B PDZRN3 PHF11 NR1H3 CRISPLD2 AIMP2 GPATCH2L UGGT1 TUSC2 WRNIP1 OTULIN CELF1 A1BG RAB11FIP2 CSRNP2 IPO8 RNF115 RAC1 DCAF15 TET1 WIZ PC CHD7 MLX ZCCHC2 ANKFY1 FAT1 KDM5A PIGU BCKDK FKBP15 PIAS3 POLDIP2 POMP MACROH2A1 NFKBIB PEX11B SLC44A2 RPGRIP1L USP13 SCAF11 PTGFR GLIS3 DPF2 EIF2S3 LYST KIF22 BBS12 GALNT10 SH3GLB2 ERCC6L2 ATP6V1E1 ADAM12 BAG3 GMFB SPSB2 NCBP3 TEX9 PTGR1 ARHGAP10 MYLK LTO1 CELF2 STAT2 ITGA5 RNF152 HNRNPUL1 BRF2 VPS72 CFD RFTN1 VCL TBX15 UNC45A COX14 STK39 TEX2 DNAJC3 ATXN2 BDP1 SNED1 PTPN14 SACS CCT7 HNRNPH1 PSCA CDK5RAP2 MAP3K11 WNT5A ATXN10 UBE2L3 TNFRSF10B IFITM3 SLC6A6 CRACR2A TIAM1 WDR5 PTAR1 AKT1 SAP18 EVL OGFOD1 STX10 CHLSN DCLK1 SMARCA4 MICAL2 STK24 ABCB7 AKT2 BTBD1 ZSCAN4 ARFGAP1 MNAT1 SART1 NXPE3 CBR4 MED13 DOCK10 PLEKHF1 FDFT1 TRMT2A UCK2 PSD3 ATG7 SLC25A25 CTBP1 LRFN3 TEAD4 RAD54B ALDOA FBXO17 GSAP PHETA2 NBR1 FKRP MICALL1 PEAK3 PIN4 DGKI CLHC1 TOR1AIP1 GPT2 ABL1 USP24 TXNRD2 BZW1 AAAS SAMD1 PITPNB CFLAR UTP18 PPM1D AKTIP RAP2C ACSL4 MFSD2B ATP2B1 EIF3H JMJD1C PRRC1 GNG12 SF3A2 NEXN CBX4 TMEM208 CHD1 FIS1 LRRC42 SFI1 SCAMP2 IL17RB SBNO1 LMNA SUMO1 SAMD4B COL27A1 PPTC7 GTPBP10 VIL1 DEDD2 ADIPOR2 MTM1 AFAP1L1 AFAP1 WIPF2 ZNF500 RIGI ENAH VPS4B COQ8A SEC13 TRIM37 ERCC3 EMP2 AZIN2 B4GALT4 ETV4 XYLT1 BHLHE41 ELOVL1 CPEB3 ATP8B1 SETD7 AGMAT CPED1 LAMA4 IRS2 MAP3K10 TMC7 BRMS1L ZNF449 PIEZO1 SLC7A6OS RRP1 CACTIN COMT LAMA5 AKAP8 BTN2A1 DEAF1 TSPAN4 SF3B6 ADIRF UQCC2 SLFN11 NHERF2 TTC7B SPART SH3D19 IAH1 ACOT7 SASH1 TPD52L1 TATDN2 LMBR1L ARIH2 ATP6V1E2 GPC2 TRIT1 ARID1B ALDH9A1 FCRLA ABL2 DVL2 PPFIBP1 CDH13 ALG14 SUFU GJD3 SNU13 DUS3L CYB561A3 CTC1 INTS9 ZMIZ2 ARHGEF12 EIF2AK1 FBLN5 TCF12 NFX1 C2CD3 DIP2B STK3 BTBD7 ALPK3 ATP2C1 ATN1 SLC26A9 EPAS1 RPS24 SFXN5 SLC9A7 ZBTB16 SELENOS STAU2 RXRB PRPSAP2 ERN1 LRRFIP1 PRDM4 SOCS4 NEMF MYO1F EIF3D SLC5A6 AP1M1 GAB1 PPIL3 UAP1 MARVELD3 TOP6BL E2F4 POLR1C ZBTB40 NIPSNAP3A CCDC12 PDE4DIP DPH1 ROR1 HMGN4 SLC9A8 TOMM40L ENDOD1 SSH1 NCR3LG1 RMND5A GNRHR CPQ PDE12 DCXR TTL HDAC5 EPN2 AHCYL1 SRGAP1 ZC3HAV1 ANTXR2 USP9X ST7 RC3H2 DDX52 COPG1 GGA3 PMS2 COL3A1 WDR55 BIRC2 ABCB8 BBIP1 COXFA4 VCF1 CYB5B RANBP3 MUSK DBNL KLF12 TMEM14C BCAT1 ZNF771 CDK6 DNM2 VAPA MKLN1 NR2F1 TIMM23B LMF2 MCM7 SPIN2A PCID2 CNOT8 PBRM1 POLR2B ABHD5 UQCC1 MAMDC2 GJC1 NID2 MBTD1 IFT81 USP45 ACVR1 ELK1 ELK3 USP36 CDC14B PTPRG TMF1 ACOT11 MFHAS1 PSAP PLD3 SLC49A3 AKT3 CA12 ZNF395 ADGRE5 EIF2B1 RAP1B PTGES3 ATG4A PLA2R1 MRTFA PDGFRA PLOD1 VAC14 TENT2 UQCC5 DAAM2 RSRP1 SLC39A1 FDX1 TSPYL5 GBF1 HDLBP DUSP14 GOLGA7 ARAP1 ABCD1 WDFY3 TRIM33 ANTXR1 TSPAN6 NARS1 PABIR2 FLYWCH2 TTLL13 TMCC1 ZNF609 RERE RPL27A SAFB2 SEC23A EFNA1 NMB SREBF2 NECAP2 SMARCC1 PCCA PRDX5 ARSJ CCNJ LRTOMT ZBTB7A ANKMY1 COQ8B LSM11 PSMB7 HDAC7 ZBTB6 HLTF NNT DNMT3A RBM10 MSTO1 STRADB UBP1 PPOX GDI2 SRM AGPS FAM199X MAP7D3 STAM FAM120A PPHLN1 CCDC66 ANKS1A PFDN1 MAN2A1 TSEN2 NPLOC4 SLC25A39 LGMN EMC4 DDX10 SDC2 RMDN3 DYRK1A COA1 JPH2 PMEPA1 MED28 NDST1 PTGFRN GSR SPIDR MYCBP2 LRRC49 VLDLR DIS3 PRRX1 MKRN2OS PEPD BNIP3L URB1 TUT7 ALG13 TLE4 TOMM20 CEP85 PSMD1 MMAA RANBP10 MGLL HUWE1 IL36R CSNK1E AHRR EXT1 INPP5B DENND3 PPIL2 SELENOM APPBP2 SLC39A14 EEIG1 PHYH RSAD1 ZNF408 BAG2 CDR2 WDR36 REEP5 CLCN5 MBD1 VCP IRAK2 PLPP3 IFNGR1 PTK2 MAPRE1 SFSWAP ABCC1 CPPED1 RTF1 TBX2 UTRN PPP1CB DOT1L CSNK2A1 DENND5A CD82 LDAF1 GMCL1 MYO1B LRRC8A ZZEF1 CORO1A CCNB1IP1 SPEN NRBP1 KLC2 BLOC1S2 TMTC1 SLC1A3 ARHGAP42 TIMELESS LTBP3 HPS1 TRIM38 GOLM2 TYW1 ATF6B CCDC93 GPS1 RPUSD3 ZDHHC21 SKIL RFC1 PYGB ARSA ERGIC1 MICOS10-NBL1 TULP4 ZNF445 PSPH GUK1 LSM8 MRPL55 LPP MORF4L1 FAM168A DDX60L TNIP2 TRIO SWAP70 DNALI1 ARRDC2 GLG1 MORF4L2 ALDH1L2 RBMS2 CCDC6 NQO1 ABHD2 SNIP1 TNS1 SPG11 CLK3 AP4E1 TECR AHR FUNDC1 DSTN MAP1B NEDD4 WDR82 ITGB6 MTHFR LIMS3 COL21A1 NUMB MRPS10 MED11 SFN SERINC5 GTF2A1 AQR TRAK1 ZNF256 PRKRA LONP1 SND1 USP22 FOXK2 GNB1 PUS7L NUMA1 PNPLA3 PLD2 ITPKC SPATC1L F13A1 PKNOX1 SSH2 NUDT13 PRDX3 LSM12 IL1RAP FH TRPM7 ZNF45 MGAT4B GARRE1 DNAJC13 ARK2N MAP2K1 CRADD C19orf47 ZNF438 FAM234A ELF4 TTN PIDD1 PTGES ARHGAP18 KDM5C RCSD1 CEP131 SLC25A19 TMED5 AHCTF1 HEG1 NAA15 MZF1 ATRAID PTPRJ IL1R1 NOTCH2 PHF20 VEGFC ACLY DHCR24 PCNT ANO6 COL6A1 RCC1 DNAJC17 NANS LEPROTL1 PRKAG2 TEP1 KLHL18 GTF2H2 HIPK2 THBS2 RALBP1 RPS10-NUDT3 MCPH1 PRKD1 RASAL2 ACSL1 HSD17B10 SLC23A2 METTL15 MTA2 LIMK1 RPL22 SMYD3 MATR3 MAPK12 AMBRA1 CEMIP STN1 DNAJB6 OTUD7B PDIA3 UBE2R2 MXD4 MAD2L1BP IST1 UBA1 SIPA1L3 TELO2 JARID2 PLS3 RPAP2 KLHDC9 EIF2S2 CHST11 NEK7 HDGFL2 GNAQ KIRREL1 VDAC1 ZNF765 RAD21L1 ARID3B SIRT6 MRPL18 OAZ2 PIK3R4 KHDC4 ZNF347 POLA2 TNPO1 KAT5 TREH RELCH HNMT NME4 MBD5 C6orf132 GPATCH8 RFC4 SAMD8 LTN1 SAFB IGF2BP3 POLE3 MIS12 TACC1 C1QBP IWS1 NUDT11 APPL2 CRTC3 NIPAL3 NBPF15 ADNP COG4 UBE2H EIF2B2 RIC1 PUS10 FURIN ZNF175 ENSA UBE2E1 GLUL WAPL LOXL2 ATOSA RIN1 CMIP ARHGEF6 HNRNPM FGGY TRPS1 CHST7 FRY ZNF875 PCM1 UBE3D GOLPH3 SNAP23 ASTE1 PPP4R3A DDAH1 MSL2 MTHFD1L MAP1A PHLDB1 PPARD LRSAM1 MLLT10 ESF1 SOAT1 SPPL2A EBF3 OSBPL5 PRSS23 ENTPD4 S100G ASB6 HNRNPL ZMYND8 ACACB SUMO2 CFAP97 LRP12 SLC37A3 ZNF583 TANC2 ALKBH3 FOXO1 CRCP TCF4 FOXN3 CPNE2 LIMK2 SYNRG LIN37 BCL10 FMNL2 CUX1 ZSCAN9 USP10 ZNF563 MSI2 CARM1 POFUT1 HTATSF1 PPIF TRAPPC4 PID1 RBMS3 ANKRD36C BTF3 OGA SLC25A18 MGRN1 GRAMD2B GLUD1 PSMB1 PLEKHA3 CENPP TRNT1 GNAI1 CA9 PRKACA GMIP CACNA2D1 PLXNB1 GK5 OSBPL9 GON4L CD72 UBXN4 RIOK3 GPI KIAA0930 HEXD NSF CLMP BIRC6 SSBP4 EVC2 SNTB1 NCKAP5L LRIG2 TBC1D19 GPSM3 BRD1 HOXA3 RAB21 ZMYM5 LSM10 ITGBL1 G3BP2 ATP5F1C RFX2 PDIA5 POR CCDC117 TRAPPC14 DR1 GPBP1L1 REV3L YES1 CBLB TNKS NQO2 SF1 SPHK2 RILPL1 ALDH3A2 CAMSAP2 PAG1 CYB5R3 CHD6 KIAA1755 EVI5 UBE2G1 ZNF160 PDS5A ABHD17A UBA2 ZNF292 RMDN2 SLC17A9 LARP6 TSPYL2 MYPN SREBF1 DYM DCTN1 ITPR2 WNT2B PKNOX2 PRR14L POLD2 VPS13D SRP9 TIMM23 PLTP FGF1 LIG4 ZNF3 DNAJC15 TM9SF2 TFAM RNF214 EXOC6B MATN1 NOP53 TPST1 SRBD1 GPR153 SLC38A7 TBC1D10A SAMD4A UST CORO2B SOCS2 FLOT1 NR3C1 DEPDC5 CCDC106 SERPINH1 KLHL12 PUM1 APTX LIMD2 PRICKLE1 PCNP ADAMTS14 DDR2 RTRAF TAPBP DIPK1A GFM1 GRAMD1B ARHGEF17 TSEN54 SRPK3 MNMIP1 NADK ARMCX4 PARD3 PRDM2 TCEANC CUL2 BICC1 SH3BP5 FOXP1 FNDC3A TTC27 STAU1 ZNF668 DRAM2 DCP1A TPP1 TMEM263 HINT1 KRABD4 TAFA3 UBR4 SALL1 XBP1 MMGT1 SLC44A1 MSANTD3 CSPP1 ADAMTSL1 STAT6 TRIM4 RIN2 ARPC5 MIER1 LZTR1 CCM2 NFIB JADE1 BAIAP2 SORBS2 KDM4B KPNA6 MTA1 OGFRL1 RBM38 ILRUN ARMH3 LDB1 DCN IFT88 STX4 PANK3 RNF111 ZSWIM1 RPL30 FMN1 GTF2I EPC2 NFS1 METTL6 COG1 NOSIP C1orf74 RRBP1 SESN1 LRRC61 PARVB PGBD2 FADS2 MBNL2 TLE3 AOPEP NCOR1 RPS19 RIOX2 NOD1 ITPRID2 TMEM259 IFT22 HDAC4 GTF2IRD1 PYCR1 DTYMK NDOR1 NBL1 UTS2 CCNT2 ETNK1 USO1 RSBN1 MDM4 PMS1 XRCC3 MAML2 TEAD2 ZC3H11A DST HMCES ZSWIM6 ASB5 AKR1C2 RRAS2 GPD2 CDYL PRICKLE2 RINL ARMC6 RAB8B HIBADH KPNA2 SPTLC2 LRP5 ZSWIM8 ZNF75D ETV1 UBAP2L MRS2 KANSL2 RBM12B SEH1L CBFA2T2 ZMYND10 KIDINS220 PRPS1 GZF1 KHNYN CARS1 MARK3 CIZ1 NACC1 SLC27A4 KIAA0319L ATPAF2 NRP1 LRRC41 PPP3CA ZNF254 CAPZA1 RXRA TIAL1 TOR4A PLEC CYB5D2 MED16 PXK CPLANE1 HNRNPH3 XPNPEP3 GGACT DDX21 NUCB1 NOL9 DMXL2 WDR20 RNF4 MMS19 FAM110B GOLIM4 VTI1A RNF38 OSBPL10 XRCC5 PREP USP16 SH3PXD2A RBFOX2 HSPA4 PUM3 LPAR1 RP2 MYADM POLK DAAM1 XPO5 IMPDH1 AP2S1 MTHFD1 CHMP5 KIF13A LIFR CAPN5 ELF1 MRNIP BAK1 MAP2K2 ARPC1A PAN2 MRPS21 TIMM44 SMURF2 CDH11 XPO1 ITGB7 OCRL TRIM13 TIMP2 CASK TBC1D4 TMX3 MRPL20 G3BP1 WNT5B ERCC6L ZNF280B SLC40A1 MIEF2 FOCAD ANXA5 SIRAL2 BAIAP2L1 DYNC1H1 RASA3 UBN1 RFX3 TRIP4 UGP2 SIPA1L1 KIF24 SNAPC3 PLIN3 RTN3 YY1 AKAP13 ZNF555 HHAT ADCY3 GAPVD1 ZNF195 ZNF213 CASP9 NCOA4 ZNF138 HERC3 NRBF2 CRK DNAJA3 HEXB DNMBP NKTR ARHGAP32 ENC1 TAF1D B2M TCTN3 PUSL1 ZNF529 PAAF1 OTUD4 SGTA ATG5 BMAL1 AKR1C3 PCDHGA1 JAZF1 NDUFA2 METTL13 NRBP2 EIF4G3 CASP2 PPARA PAM RHOBTB3 PAPPA CSTF2 CTNNAL1 ARMC9 PTPN2 FBN1 PSMD10 KLHL29 TPP2 WWP2 FMN2 N4BP2L2 SUPV3L1 SOX13 PAK4 ARPC5L EXOC4 ZNF398 TCEAL3 PACS1 KCTD1 CIC USP39 THAP4 DCAF13 JADE2 GOLT1B UACA DYNC1LI2 ARHGAP22 BRWD1 OGFOD3 ACSL3 CD46 EMG1 GDPD3 CTPS2 GLI2 TBX3 AXL KATNA1 ME3 TM4SF20 TAF1 PFDN2 B3GAT3 RLIM ITGA10 BTF3L4 AGO2 EFNB1 PCNA NHERF1 HERC4 TRIM68 SNX24 FES GSPT1 MME CEP78 RANBP9 WLS USP34 MED13L BOK MAP4K5 TM7SF2 FAM193A MOSPD1 SHOX2 ARL8B GTF3C6 UTP6 CLUH CCT8 ASAP2 IFT56 HK2 EDEM2 CEP95 PPP2R5A HEATR5B ASPH TRIM16 PTPRS GTF3A RBBP6 CFAP251 HAUS7 GLI3 RUVBL1 RPTOR NFE2L2 JKAMP ADAM10 FAM20B HAS1 RASA1 SETD1A STOM KDM2A CABIN1 VDAC3 PRCP CREB3L1 MOCOS FSD1L UNC13B MIGA1 COPB1 P4HA1 CCDC174 OTUB1 SPAG9 FIP1L1 URI1 PEAK1 LAMB1 YPEL3 SDF2 RNF166 UFC1 WASF2 RAB7A ADAMTS15 MID2 KIF1B TES EHMT1 SDCBP2 TMEM182 CHMP7 DMWD FREY1 PGBD5 MAGED1 FBF1 CDIPT SLC41A1 SENP7 ZNRF1 ZNF331 LIMA1 PAFAH1B1 MAP2K5 HNRNPC RAB5A KAT7 DKK3 HSDL2 LHFPL6 DCAF16 SLC20A2 SEMA3C CRIM1 CFAP206 WDR26 MTHFD2L ZNF512B B4GALT2 RNASEH1 IMMT MZT2B NDUFS2 KDM6A MRPL46 IVD MTA3 IFT46 SIN3B AZI2 CYRIA ANKZF1 NDRG1 AKR1A1 GCC1 GPRASP3 C14orf93 UBE2E3 IL7 WWTR1 WDR1 TFDP2 BANP GUSB DOCK9 SLC27A1 ARFGEF1 PLXND1 CPEB4 FILIP1 RILP PES1 RPRD2 MAP3K12 ATF6 DOK4 ADD1 LMO7 NDUFS7 PRKRIP1 ZNF77 BAZ1B BNC2 IFT43 PPP3CB DOCK11 SNRNP48 ECE1 SEMA6C LCOR PTPRE EEA1 RUNX2 CHIC1 MAMLD1 EDRF1 PUM2 EDC4 AP1G1 CARD6 HPRT1 ATP6AP2 DSTYK SBNO2 TRMT1 KLHL3 TNFAIP8 ABLIM3 PRKCE KLHL30 PSEN1 CDCP1 ABHD8 HNRNPR HOMER3 RPGR ATP5IF1 TBCA ZCCHC14 RFX7 RUSC2 QKI SPRED1 RAD51B RAB34 HAS2 TMPO FAM78A CD164 NBPF11 CERS6 DIP2C THUMPD3 PHF3 DCPH1 ZNF598 ZNF638 PRPF19 ELL UCN2 TEFM ZBTB38 DIAPH1 PLXNA2 GSE1 COL4A2 TADA2A ZBTB20 ATP6V1A RUFY1 PHC2 ARHGEF11 ARF4 MPDZ ZNF589 HARS2 PHF12 UBE2S MAPK9 ANGEL1 APOO POMK EGFR DENND6A RNF126 SPTBN1 MRPS23 NUP205 NOTCH1 NUBPL NAV3 TSC22D2 RASA2 ARHGAP21 SRGN RNF10 ADAMTS2 ANAPC15 IL17RA IDH1 TSPAN9 ZFHX4 MAP3K13 TGFB1I1 CBX3 LMCD1 PDLIM5 CDK7 MINK1 ZNF608 ATP9B TSSC4 SH3RF1 RGS12 TBC1D16 NISCH PREX1 SP3 CDK17 ATP6V1G1 PACSIN2 CEP97 UTP4 DDX56 IFI16 ADAM9 ARID5B ZNF385A SLC38A10 PRPF40A TEAD1 CSTF1 TGFBR3 BCS1L DDB1 DAPK1 URM1 ZNF334 PACS2 CCSER2 TMEM94 TRUB1 PCIF1 MIB1 UBR3 SNX33 KEAP1 SLC25A14 ESRRA TFIP11 MED27 LTBP1 BCAT2 UBE2O STAMBPL1 TP53BP2 EEF1D MBNL1 HMGA1 MVD MST1 UBE4B KCNG1 MAPK8IP3 METTL2B ZNF789 ZFYVE26 NUTF2 VPS13B KPNA5 ITPR3 MEF2A SNX9 C16orf86 IRF1 TSHZ3 PTPN12 WDR38 TYMP HARS1 NF1 MRPL16 FOXRED1 SULF1 PPM1H CXXC1 ABHD12 SOD1 COPS4 MTCL3 IRAK1 SELENON ATG14 AP2A2 UBAP2 UBE3A ATG16L2 MTO1 EEF2K LDB3 SLC30A5 MOB1B TANC1 SLC35D4 THAP3 PRUNE2 MTCH1 NFATC1 LAMB2 NAMPT PRKCSH MAT2B FEM1B RIMOC1 ARCN1 WHR1 JAG2 PCBP2 C17orf107 RPF2 TMEM135 FAM222B ARHGAP26 DNAJC5 RAB30 TMEM45A GTF2E2 VWA7 MRC2 TMEM38A DDX51 TGFBI CDC42SE1 RBM25 CHD2 KCNMA1 GATAD2B COPS7A EFR3A CASKIN2 GANC TSPAN14 MED22 GCC2 CAB39 IFRD2 NRP2 ERC1 RMND1 TP53BP1 SYNPO2L KDM5B SVIL RAB10 MORC4 SPIN3 ZBTB17 TMA7 DYNLT3 GATAD2A CLK2 ARPC3 ADH5 C4orf46 SLC7A6 RALGDS MYOF BCLAF1 OGFR STK10 PPRC1 RIN3 CCDC136 DEXI APBB2 NEB MAP4 RNF216 LMOD2 AMPD3 NUP98 MRPL34 NAT10 PSMC4 CHD8 CHMP2A RIC8B KMT2E DVL1 CFDP1 SPRED2 LRRFIP2 FRMD6 UBQLN4 PFKP POP1 RICTOR RSPH9 ZSCAN25 CYSTM1 PHKB ATG12 LDLRAD3 RAI14 PLEKHA2 ZNF680 GABPB2 YBX1 CLEC16A SKIC3 ACAP2 PPP2CB PHF6 SRFBP1 DHRS3 DPYD ADIPOR1 TOE1 ZNF114 SP1 SETD5 MDFIC TRIP12 NAA35 SYNGR3 BEST1 SPAG5 RHOQ SSC5D NHLRC4 CTNNA1 TSC22D1 PKD1 STRN3 WAC MTF1 ST3GAL1 DUSP12 PPP2R5B MAPK6 EPHA2 KCNJ15 NPRL2 CEP170 NFIC HERC1 PDS5B GOLGA8A COL4A1 AP1B1 FAAP20 FXR1 HS1BP3 SRPX CALM3 TMEM214 LAMTOR5 IL4I1 MTRFR COL16A1 YWHAQ DZIP1L APBA3 ZFYVE16 ADGRA2 SLC16A3 VEPH1 ST3GAL2 CAPN7 ARHGEF28 TOM1 ATAD2B GRB2 TLK2 HDDC2 BSG SIKE1 TSEN15 GPBP1 SECTM1 FAM168B RYK UBN2 POLE4 RIPOR1 NUP153 PDGFRB SNX18 MAPRE3 MAP3K4 FKBP5 DCLRE1B ATP2A1 DLST QRICH1 TRIOBP MED18 HELZ ANXA4 FLYWCH1 ARIH1 LIMD1 DUSP16 IMP3 NAV2 SLC25A33 CARD19 STAT1 ADCK5 TTC39B KLHL31 MICA CCNY MED14 SRI AP3D1 GJC2 USP5 CLASP1 STX8 MRPL10 CAMK2D SIRT7 SINHCAF WDR59 SLC25A30 TBC1D8B ARL6IP6 ARSB YIF1A NDUFAB1 QTGAL CTH BMPR1A SMG1 CDC5L STAG1 PRR16 PLAC9 TMEM150A RNPS1 ZNF532 NPR3 FOXJ3

Column: supp_gr.233288.117_Supplemental_Table_S4_JD.xlsx-Transcr_Repressed_genes_MT-Unnamed_1
Caption: Supplemental Material
Genes (1242): HECW1 FBLN1 PSORS1C1 RNF43 SLC2A5 ZAP70 PLCH1 MAP1LC3B2 CAMK1D PLEKHA7 LRRC20 NHSL2 SPSB4 GATA4 SYNGR4 GUCA1B MRPS22 SNTN MLF2 CFAP263 PPL FHIP1A RHBDD2 IL32 MYOM3 NUTM1 METTL21C DBH ALS2CL CCDC63 TNFRSF9 SPMIP5 CELSR1 MANSC1 TCF20 SLC22A14 CCDC85C HSH2D ASCL5 PLEKHB2 MYH14 SLC8A3 SORBS1 PDGFRL C1orf226 NIBAN1 POU2AF1 ARHGEF37 GMPR PIEZO2 FBLN7 ZNF423 RND2 MPO RAPGEF5 TSC22D3 MUC1 SLC26A1 DNAAF1 NOX5 RGPD2 PNKD TACR2 TNFSF15 SLC45A4 GABRR1 MYOM2 LHX4 TTBK1 CIBAR2 FZD5 LZTS3 SFTPD LRMDA HEPACAM TMEM9 RPP25 DTX3 HIPK4 DUSP8 MCHR1 CYP27C1 MMP2 CTSH IFITM10 MICB SEMA6A ATP7B S100B NPIPA5 TMOD1 CCN5 ARMS2 CYP27A1 TDRD9 IL4 B3GALT5 PRKCZ HKDC1 UTS2R ATP1A4 SERPINF2 PDZD4 COL23A1 PTPN7 ANKRD35 CROCC2 COPZ1 SUSD4 JUP GLDN DLGAP3 CATSPERQ TMC4 SMIM20 TSPEAR HSD17B2 EIF4E3 SLN GNG4 FAM167A AQP3 BEGAIN M1AP TREML2 IL15RA NTM DAPK2 MROH7 KCNH2 TLE6 MDK SLC12A3 SLC30A8 RASD2 LDHD SMOC2 COXFA4L3 SLC67A1 PTGDS CHIT1 ABAT KIF6 PLXDC1 CPZ SHC3 NGFR SPDYC CAPN9 RBP1 BMP7 C1QTNF7 GABRR2 LIPC NOS1AP ATF3 SCARA5 CACNA2D2 JPH1 GABRD CYP11A1 SPATA32 SBK3 PDE2A GRIK4 KCNIP3 ARHGAP30 GAL3ST1 HLF SYNGR1 IGFBP5 RFLNA POLR2F VWA3B TMEM130 TRAPPC6A ST3GAL5 ILDR2 KCNIP1 PRODH TCN2 PLA2G5 HUS1 MINAR1 LHX6 ATP1A2 ST8SIA5 KRT78 ADGRB2 OR52W1 SLC22A31 ZBTB32 LTA CGN SLC29A4 PABPN1L AGXT TRABD2A QPRT STK32C KSR1 SLC43A2 MYCBPAP ZBTB42 BAMBI TP53AIP1 PRDM7 NANOS3 PCARE RASL12 GNAO1 CDH23 ARMC3 PITPNM3 CPNE5 HHEX SLC37A1 LCN8 TRIM73 NRG4 CDKN2A ZNF396 GALNT6 PARVG CCT3 KLRG2 FRMPD1 MCAM EPHB2 PTPN6 PROM1 HGD NFE2 CIROZ NFE2L3 SLC6A13 KREMEN1 LRRC25 TMEM45B FAIM2 SPATA12 EYA2 PKP3 BACH2 SCN10A NDRG4 ZNF683 HOXC12 IRAG1 MEGF11 CLSTN2 ASIC4 NMRK2 PYGM ARHGEF3 ERC2 CLDN10 PDZD7 DSCAML1 FSTL4 GALNT18 TMIGD2 EEPD1 ASCL3 KRT17 HCK KCNC4 PM20D1 BCOR MYO1G LHPP RAP1GAP2 STOX1 NEURL1 MALL HOXA13 TDO2 MYH11 C1QL4 GJA4 CSF2RB ADAP2 ITIH4 MRPL23 CFAP73 SRRM3 SLC37A2 MTUS1 PHACTR3 TNNI2 MAB21L3 KRT34 CSRP3 ACOXL RCN1 PGPEP1L OTUB2 PTGIS THEM5 CADPS NXN SPINT2 MESP1 LEMD1 SLA AIFM3 GLP2R CSMD2 EPN3 SLC4A8 AGT SLC7A4 TNNT1 MYO5C SYNPR GLDC EDAR ZG16B CD37 SCUBE1 KLHL40 SNRPF HOXB6 TCF7L1 CFAP43 DAND5 TBC1D28 SPMAP2 RASGEF1A TMEM184A S1PR4 RIPK4 ASB2 GARIN5A AMBP GNG7 AMH COBL ST8SIA1 TRMT9B PLA1A PRRT4 MANEAL KCNC1 KY NOL4L CTRB1 SPAG11B ZNF843 SCN3B PDE8B SDC1 CDH22 DPYSL5 MYT1 PLAAT5 HIVEP3 C1QTNF2 MECOM DPYSL3 SLC25A21 SPEF1 ITK DNAJB13 ARL11 FLRT1 SNAP25 CFAP61 TMEM40 TRIM74 COX7A2L CD93 ENO4 MCF2L CTSF PNLDC1 NHS APBB3 TMEM71 COL14A1 CKM PLEKHG4B GFRA1 GPRC5C FAM178B TRPM8 BET1L CDH3 ZNF232 HNF4A ADGRF5 SLC2A12 EGLN3 BCL9 SMIM2 CALCB CDHR3 DDX3X SARDH MAL TSPAN15 GREB1 SHD CAPZA2 EXOC3L4 LEP UROC1 CHRD PSG2 SYT12 SYNDIG1 ESPNL MYL10 REEP1 HRK PRPH SOD3 SLC1A7 POU4F1 PIK3AP1 CA4 SMAP2 COLQ SLC10A6 AOC2 KRT8 DHH CBFA2T3 RASGEF1C CDSN GGT1 RAB26 DDT SCN4A SLC13A3 TSACC CRYBB1 RRM2 HAAO PLLP KCNJ9 PPFIBP2 CLN6 CCER2 KCNJ10 TMEM186 NUDT14 TPPP ZFYVE28 UPK3B NGEF MAML3 NHSL3 CLMN NR6A1 C10orf71 CACNA1S TMEM51 HORMAD2 TNIK ADAM8 ATP6V0E2 GDPD5 NR4A3 SLC39A2 RAB11FIP4 GOSR2 XKR6 GSTM5 ITGAE ST14 ELN SH2D2A HLA-F KCNJ12 ABCA4 SLC6A17 RTN4R ADAMTS9 PTK6 RORC CRTAC1 SULF2 CRB2 TMC2 CA5A NTMT2 EPB41L1 RPL3L PDCD1 IFNB1 LCT SDK2 NDUFA12 KCNQ4 CORO2A NRN1 VSTM2L SCNN1B GLI4 CCL19 YPEL1 NUCLEOLIN TM6SF2 GNGT1 NR1I2 HSPB8 PPM1E CYFIP2 EPCIP CPA1 GRXCR2 TCP11 SHROOM2 TRIM54 PEBP4 HOPX SAPCD2 LTF EGF SYN3 EGFLAM LY6G5C KIFC2 SLC22A23 LY6G6C ANGPTL2 SLC9C2 NRG2 ACP3 POU2F3 ERG CSF2 NUTM2D ZNF704 ALK CRACDL AJM1 SYCE1L NTRK3 CABP4 TPRG1 INMT PLAAT2 SPAG17 LLGL2 HSD11B1 RGPD1 GJC3 SCN11A ATP6V1C2 SDR42E1 RNF150 STMN3 CASQ2 GATM PTH1R ARHGAP4 SLC25A23 ELOA2 MMP25 P2RX6 ZNF488 CCN4 A3GALT2 CELA2A LAMP3 RAB25 GNAZ KCNA7 VWA1 KPTN ITIH5 MYO7B ARHGAP25 TOP1MT SCARB1 SLC16A13 CYP2J2 MAP3K15 CREB5 CTXN3 VTCN1 PLB1 SPTB EFCC1 NSG1 FRAS1 GABBR2 OR2AE1 CLEC18A SLC44A3 ARVCF ABTB2 PRR36 FUCA1 GRID2IP SYBU GALNT16 TMEM198 MAPK4 SLC28A1 AOAH FNDC9 ADORA1 HP PPP2R2C C7orf57 LRRC74B C4orf17 ZNF497 SORCS2 CPA4 MDGA1 CNTFR FGF6 RPS9 GAS7 ITPKB COL9A2 ARSG DNAH2 CIMAP1C GNGT2 ACOT4 OPTC LAX1 SYNPO MX1 ZDHHC14 IL2RG NEFH DIRAS3 CA11 TACR1 MAP2K6 PXT1 LZTFL1 CPA6 MSX2 ADCY8 SPTBN5 CIMIP1 GFAP TSPAN11 KRT33B WSCD1 HOXB7 ELF5 PSTPIP1 LAPTM5 CAPN14 VWF OSTM1 HSF4 TMC1 RASSF5 GPR78 RGS3 MSI1 FAM153A KALRN SLCO5A1 SPATA18 STX3 CREG1 RHOU SHISAL1 DNAH3 B4GALNT3 DIRAS1 BSN SLC9A4 KBTBD11 TNFRSF8 LIMS2 GRAMD4 C5orf52 NINJ2 EFCAB5 KCTD19 ABLIM2 CSGALNACT1 TLL2 IQSEC3 CPT1B WNT9B ATP5MJ CACNA1A SERPINC1 ACSS1 CROCC CCNJL NTRK1 PACSIN1 AGAP2 SCML4 DLGAP4 MPEG1 PAX5 NPIPB9 MYH6 IL27RA DNMT3L KLHL6 CELF3 SH3BGR CNGA1 KRT86 CDH1 LGALS12 PSG11 HTR3E SCTR PRKCQ NXPH3 HDC CYP2S1 SBK2 ZP3 PRRX2 LIAT1 C1QTNF6 CCDC88C CD80 CAMK2A PTCHD1 ICOSLG ZNF689 ESRP1 SYT6 MAPK15 RHCE KCNAB2 HPGDS MOB3B PRICKLE4 DEPTOR ZNF365 CECR2 DKK4 C4A AIRE OPN4 ULBP1 TIMP4 PDZD2 SPACA3 ZNF385C CIMIP2A DEGS2 CIDEA CELA2B CCNG2 SLIT3 TRAF3IP3 CGNL1 SLC9A2 GRAP2 A1CF SLC19A3 MYO3B LGALS7B C16orf95 TTLL6 NAALADL1 FAM222A ENDOV CORIN TAS1R1 PDE9A MASP1 SLCO4A1 TP73 TMEM86A CD2 VIPR2 BFSP2 OR7A5 LMTK1 TRPV4 ADAMTS17 MATN2 LY86 IQSEC1 MROH2A RTP3 PITX2 GPR61 COL15A1 ALLC BCAS1 IL34 NTF4 ZAR1 WDR41 TULP2 TOX2 CPEB1 PLAGL1 KAZN MYOZ1 MAP1LC3C RBM44 RIMBP3 ANKRD29 PSG5 NKAIN1 P2RX2 KCNK3 CNR2 MYL3 EGR2 ZNF48 DAB2IP TF SLC15A3 MPIG6B TSPAN2 EMILIN3 FBLN2 CLEC18C CXCL12 ACTL8 PCDHB2 THNSL2 RIPOR2 SSR1 LIMCH1 PTK2B LHFPL2 FLI1 ABTB3 ROBO4 NCALD NEK5 VNN1 RALGPS1 LRP3 POU2F2 KLHL10 AFAP1L2 CHRNA3 DNAH1 PALD1 DNAI1 CLCNKA SLC22A17 EMID1 TFEB EXPH5 EXTL3 RASA4 DSP VSNL1 MORN5 JAML LGR6 KANK1 BDH1 GAL3ST4 CYP19A1 DBNDD1 BPI AMDHD1 MAP6 TNFSF9 IGDCC4 ATP1B4 IGF1 SYT8 INHA CNPY1 CASQ1 SHISAL2A SLC45A3 STARD8 SEMA6B MACROD1 SLC24A3 HOOK2 RAX2 ALDH1A2 SRGAP3 MFAP3 CHRDL2 PCSK9 NIM1K DHRS4L2 NFASC IGSF3 CAPN10 BIK PARD6G NKD1 SPMIP6 SH3GL3 CDH16 TBXAS1 BMP8B COLEC12 TUB GOLT1A CDH26 SYNM TSPAN31 WNT11 CAMTA1 GABBR1 ELAPOR1 DLEU7 MAF PAX7 CDH4 PRKCH KLHL32 PRR5 SLC14A2 CHI3L1 PPP1R14C TMEM72 ILDR1 SCT RBM47 MAB21L4 KCNJ11 NSG2 PPCDC C3orf18 STAB2 PLEKHA6 DLX1 FRMD4B TRPM1 IL12B DRAM1 MKX SRL RET CACNA1H IGFBPL1 DNAH12 USHBP1 SH2D7 DNAH17 NPFFR1 C1S LAMA3 LDLRAD4 ANXA13 DMGDH SPESP1 SERPINB12 VWA2 BCO1 LRRC14B ATP2B2 THY1 HTR1D TMEM54 CPA2 CNTN2 ENTREP1 CCRL2 GRK5 CACNG2 GPC3 PKP1 LPO IL20RA EPB41L4B CLIC6 FER1L6 CELSR2 DNAAF3 BFSP1 JCAD SLCO2A1 SHANK2 NECTIN1 HCN2 GPD1 FIBCD1 CLIC5 LPAR3 FAM170B FAM107B PFKFB2 ATP5MC3 FHDC1 MYLK2 RASGRP1 OCLN COL20A1 POLR2M COL13A1 CCDC40 UPB1 VASH2 ADGRG1 CNNM2 CBX2 SEMA3D SLC2A8 ZSCAN31 DTX4 APOB ARMH1 SLC3A1 CATIP CAMK1G PADI1 MAP3K9 PLCH2 MUC4 SLC24A4 TMEM238 WWC1 CEND1 KLHL38 RAB33A FRMPD3 MAPT MYLK4 ASPHD2 PNOC KCNS1 GARIN1B KRT40 KIF1A DRAXIN BCL2 CYB561D1 CELF6 ROR2 EIF2B5 PHYHIP GLI1 RASGRF1 TG RUFY4 ABR LRRN2 EFR3B NMNAT2 ANK1 CLRN3 LAG3 TBX1 STAT4 SEMA3F TTC39A SGPP2 GCK SHC2 LRRC74A CDK18 GM2A SERTAD4 SLC4A11 KCNQ1 EHF DCHS1 EXTL1 LBH TTC16 VASH1 MAST4 KCND3 LITAF ADAMTSL2 EFS SDC3 APBA1 FOXP3 MYH7 ARMH4 ACP4 CPLX2 PSMG4 CHN2 USH1C CRYGN TRIM63 IL17RD LRRN4 BRINP2 C11orf96 TTC24 RBM20 OTOF ZBTB7C NEURL1B CLDN14 ZC2HC1B WNT10A CACNA1C C5AR1 SKAP1 NODAL LGR5 CNIH3 PGAP4 ACSBG1 SLC5A1 HOXC13 IQCH FGFR3 FAM171A2 AQP1 ZBTB8B PLXNC1 RGPD3 SCOC CFAP161 ZBTB46 MMP28 IL17B KBTBD12 IL19 PPM1L RHBDL3 PRDM16 CCDC3 RAPGEF4 S100A11 TNFRSF25 CAMK2B ASIP ANO2 CBX7 DENND2A PHGDH PODN RYR3 CCDC33 OVOL2 FNDC1 SACK1F EGR3 KCNN3 OTX1 MEOX1 DAPL1 FGF18 MGAT5B GATA3 FAM117A SSUH2 KCNH3 CASZ1 NEDD9 ANKRD45 NXPH2 PCSK6 ADGRG5 SEMA5B CETP LAMC3 DGKG PODNL1 HOXB5 ASIC1 ST6GAL1 WIPF3 EMILIN2 AADACL4 SCAMP5 PRPH2 STX1B TMPRSS5 MEGF6 RAB17 IL22RA1 AK8 TMEM150C C4B ZNF800 CNKSR1 PIPOX CACNG1 ANKRD33B MBP MPL NYX TLR9 FBXO16 IL17D ADGRA1 GADL1 KIAA1671 BMP8A MTMR7 PIANP RTN4RL1 ITPRIPL1 L3MBTL1 LMOD1 TSPAN18 RAB3IL1 RBFOX3 KIF5C LAMB3 STON2 MSGN1 TRIM71 TMEM266 KCNB1 FOXO4 WNT3A TMEM252 CDC37 P2RY6 SIGLEC1 MMP24 EDN2 PTPN5 RETREG1 AFF3 PLA2G4C PIK3C2B ZIC4 DGKQ TDRKH RPH3AL INS-IGF2 TNNT3 PRR5L KCNAB1 CATSPER3 HSD17B1 IGFBP1 ADCY1 TEF MDFI RPTN CELSR3 SIM2 NDRG2 APOE SAMD12 MVB12A
